Paper: PMC10887354
Gene lists read by software from the paper's tables and supplementary files (Rummagene). Names were converted to human gene symbols, whatever the organism studied; row order is not kept.

Column: cimb-46-00064.nxml-Table_5-Gene
Genes (5): FAT1, HSPA13, COL9A1, BRCA1, MAOA
